Source: Rummagene, which extracts columns of genes from supplementary tables. Genes are given as human symbols even where the study used another organism, and not in the table's order.

Genes (5): KCNA3, KCNA5, KCNA4, KCNA1, KCNC4
Column: JGP_201210806.pdf-4-subunit

Paper: PMC3409096
